Paper: PMC11663757
Gene lists read by software from the paper's tables and supplementary files (Rummagene). Names were converted to human gene symbols, whatever the organism studied; row order is not kept.

Column: mmc1.docx-3-Gene
Genes (14): BAG2, BORA, DNAJB1, DNAJB6, HSPA13, HSPA1B, HSPH1, NCAPG2, NUP153, NUP88, NUP98, PRIM1, RPA1, RPA3
